Gene lists read by software from the paper's tables and supplementary files (Rummagene). Names were converted to human gene symbols, whatever the organism studied; row order is not kept.

Genes (6): NGF, VEGFA, IGF1, BDNF, GDNF, ADNP
Column: v1.xml-Table_2-Neurotrophic_Factors

Paper: PMC4182116
